Paper: PMC6572856
Source: Rummagene, which extracts columns of genes from supplementary tables. Genes are given as human symbols even where the study used another organism, and not in the table's order.

Column: 41419_2019_1720_MOESM1_ESM.docx-1-Symbol
Caption: were used for subsequent experiments. Full information of the oocytes was summarized in Table **S1**  Supplementary Tables
Genes (89): ACTB APEX1 APEX2 ATM ATP23 ATR ATXN3 B2M BRCA1 BRCA2 BRIP1 CCNH CCNO CDK7 DDB1 DDB2 DMC1 ERCC1 ERCC2 ERCC3 ERCC4 ERCC5 ERCC6 ERCC8 EXO1 FEN1 GAPDH HPRT1 LIG1 LIG3 LIG4 MGMT MLH1 MLH3 MMS19 MPG MRE11 MSH2 MSH3 MSH4 MSH5 MSH6 MUTYH NEIL1 NEIL2 NEIL3 NTHL1 OGG1 PARP1 PARP2 PARP3 PMS1 PMS2 PNKP POLB POLD3 POLL PRKDC RAD18 RAD21 RAD23A RAD23B RAD50 RAD51 RAD51B RAD51C RAD51D RAD52 RAD54L RFC1 RPA1 RPA3 RPLP0 SLK SMUG1 TDG TOP3A TOP3B TREX1 UNG XAB2 XPA XPC XRCC1 XRCC2 XRCC3 XRCC4 XRCC5 XRCC6
